Paper: PMC12829435
Gene lists read by software from the paper's tables and supplementary files (Rummagene). Names were converted to human gene symbols, whatever the organism studied; row order is not kept.

Column: mmc2.xlsx-DataS1L-Unnamed_9
Genes (31): DDI1 FAM8A1 KIF13A LEPR WTIP RBM24 TPMT LEPROT UBE2U KCTD15 EPCIP CAP2 TSPAN8 PDCD2L DEK NUP153 RNF144B KDM1B CEBPG CHST8 PDGFD UBA2 GPI ARHGAP42 CEBPA MACROD2 NHLRC1 GARRE1 PEPD LSM14A WWTR1
